Source: Rummagene, which extracts columns of genes from supplementary tables. Genes are given as human symbols even where the study used another organism, and not in the table's order.

Genes (57): MTRR BMAL1 GSTO2 CRHR1 NR1I2 BTNL2 HTR6 FKBP5 PTK2B ALDH2 ARMS2 MTR GSTO1 SIGMAR1 CCND1 OGG1 LOXL1 HTRA1 DCHS2 TFAM TMEM106B NAT2 VDR ANXA5 FRMD4A CCR2 AKT1 RAB38 MTHFD1L ANKK1 C2 DRD2 APOC3 MS4A6A RPS6 KCNQ1 TSPO DBH RAF1 FTO OPRD1 LMNA EPO GSTM3 CFB MS4A4E CDKN2A IL6R APH1B CHRNB2 ZNF224 ARL17B KANSL1 GLO1 MS4A2 CTNNBL1 PPARA
Column: jad-80-jad201397-s001.xlsx-Suppl_Table_5_Classified_AD_gen-AD_emerging_genes
Caption: [SNP])”. The corpus comprised 568 documents with a total of 2215 SNP-neuroima-ging feature associations (**Supplementary Table 1**)  Supplementary Material  Click here for additional data file

Genes (77): CDK5 CD33 IDE BCHE LDLR PICALM HMOX1 ABCA1 CYP19A1 IL1B NPY ESR2 PSEN2 MTHFR MAOB PON1 SLC6A3 HFE CRP OLR1 GRN IL1A ESR1 SORL1 BACE1 A2M LRP1 TP53 HTR2A GSK3B NOS3 APOA1 ABCB1 APOE CYP46A1 CFH CD2AP COMT PSEN1 VEGFA PARP1 APOD TTR SNCA PLAU BIN1 DHCR24 STH PTGS1 AGER ACE IL10 BDNF IRS1 PPARG ABCA7 ACHE APP CR1 CETP MAPT FYN LRRK2 IL6 CYP2D6 TOMM40 PRNP CTSD WWC1 APOC1 SERPINA3 CDK5R1 NTF3 CHAT TNF CST3 TREM2
Column: jad-80-jad201397-s001.xlsx-Suppl_Table_5_Classified_AD_gen-AD_well-known_genes
Caption: [SNP])”. The corpus comprised 568 documents with a total of 2215 SNP-neuroima-ging feature associations (**Supplementary Table 1**)  Supplementary Material  Click here for additional data file

Genes (25): KANSL1 GSTO1 GSTO2 BMAL1 MTRR TMEM106B CCR2 ANKK1 CTNNBL1 TSPO HTRA1 HTR6 TFAM MTR CDKN2A SIGMAR1 EPO CRHR1 NR1I2 AKT1 CFB APH1B ANXA5 LMNA PPARA
Column: jad-80-jad201397-s001.xlsx-Suppl_table_6_Number_of_PD_asso-Gene
Caption: [SNP])”. The corpus comprised 568 documents with a total of 2215 SNP-neuroima-ging feature associations (**Supplementary Table 1**)  Supplementary Material  Click here for additional data file

Genes (6): KAT8 KANSL1 MAPT BTG2 TP53 BDNF
Column: jad-80-jad201397-s001.xlsx-Suppl_table_7_Pathways_with_gen-Gene
Caption: [SNP])”. The corpus comprised 568 documents with a total of 2215 SNP-neuroima-ging feature associations (**Supplementary Table 1**)  Supplementary Material  Click here for additional data file

Paper: PMC8075382
